Paper: PMC3470785 (part 3 of 18)
Gene lists read by software from the paper's tables and supplementary files (Rummagene). Names were converted to human gene symbols, whatever the organism studied; row order is not kept.

Column: NIHMS377161-supplement-12.pdf-465-BACE1
Genes (33): ADAMTS1, AFTPH, AZI2, BACE1, CNOT6, CXCL14, DYNC1LI1, EFHD2, ERBIN, FKBP3, HGSNAT, KCMF1, KIAA0319L, MCMBP, MRPL42, PDXK, POLR3E, PPIL1, PPP6R3, RBM47, REPIN1, RPS27L, SAP30BP, TIMM10B, TM7SF3, TMEM167B, TOLLIP, TOMM22, UBE2Q1, UFM1, VPS36, WDR41, WRNIP1

Column: NIHMS377161-supplement-12.pdf-466-COX4NB
Genes (29): AP3M1, AP5M1, APPL1, ARFGEF2, ARGLU1, ASB6, CLDN1, CLN6, CRBN, DERL1, EPS8L2, FAF1, GATAD2A, IFT57, MKKS, MKRN2, NDUFC2, NSD3, NUB1, RRAGC, RSF1, SENP2, SLC25A37, SORBS1, SRPRB, TMEM165, TMEM254, TMEM9B, ZNF672

Column: NIHMS377161-supplement-12.pdf-467-ARMC1
Genes (27): ALG5, C8orf33, CCDC90B, GALNT7, KMT5B, KRCC1, LANCL2, LGR4, MEX3C, MRPL44, MSTO1, NAV2, NKAPD1, NLK, NUP50, OSBPL11, PRKAG2, RPRD1A, SETD5, SNAP29, SPATS2, ST6GALNAC6, TNKS2, UBA5, UGGT1, XPR1, ZNF644

Column: NIHMS377161-supplement-12.pdf-468-NAV2
Genes (29): ANLN, BBS1, COLGALT1, COMMD10, DIS3, DNAJC1, DNMT3A, ERMP1, EXOSC1, FAM204A, FAM222B, FERRY3, GTF3C3, LZTFL1, MED28, PGP, PI4K2B, PLBD1, PSPC1, RBM26, REV1, RFX7, RWDD2B, S100PBP, TMEM242, USP16, ZNF281, ZNF639, ZWILCH

Column: NIHMS377161-supplement-12.pdf-470-ACER3
Genes (29): ACER3, ACTR8, ATG7, ATL2, AXIN2, CAVIN2, CRIPT, CWC25, DOCK5, EXOC5, FBXW7, FNDC3B, IMPACT, MUC13, ODR4, OGN, PDGFC, PGAP6, PLEKHF2, RHBDF1, SLC25A15, SLC35B3, SLC8B1, SNX24, TAF1D, TRIM39, VWA1, YRDC, ZDHHC2

Column: NIHMS377161-supplement-12.pdf-471-RRP1
Genes (31): ASRGL1, ATAD2, BIVM, BRD7, BSPRY, C11orf71, CHD7, ESF1, GALNT12, GUF1, IFT22, KMT5B, LIMD1, MAP3K20, MRPL35, MYEF2, NETO2, PACC1, POLR3K, SAYSD1, SCML1, SPCS3, SPRING1, SUFU, TMEM38B, TMLHE, TRMT6, TRNT1, TXNL4B, WARS2, ZNF703

Column: NIHMS377161-supplement-12.pdf-472-MAGOHB
Genes (32): ALG13, BAALC, CCDC59, CCDC85C, CFAP68, CHST12, CTPS2, DCAF10, DPYSL5, EMSY, GMIP, HSD3B7, IPPK, MANEA, MMRN2, MTPAP, NCBP3, NSD2, OSBPL10, PLCXD1, PTCD1, PTER, RASAL2, RHOF, RIGI, RLIM, RSBN1, SMOC1, TNRC6C, ZCCHC2, ZNF668, ZNHIT2

Column: NIHMS377161-supplement-12.pdf-473-Unnamed_1
Genes (32): AK5, ATG2B, BLOC1S6, CENPK, DNAJB14, EGLN3, FBXO44, FIGNL1, FLRT3, FLVCR2, GEMIN8, GNG12, IL18BP, KCNMB4, KLHL41, LPCAT2, MED31, NAA15, OTUD6B, PDGFD, RAB8B, SAP30L, SCRN3, SLAMF7, SRR, THSD4, TMBIM4, TMEM204, TRPV2, ZBTB10, ZNF219, ZNF654

Column: NIHMS377161-supplement-12.pdf-474-ELAC1
Genes (32): ADAP2, AKT3, ARRB1, B3GNT2, BANK1, BCL11A, BORCS6, CCNJ, CLN8, COA7, DCLRE1B, DHX33, DIPK2B, DLL3, EHMT1, EXO5, FLVCR1, HPSE, ITGA11, KLHDC8A, NABP1, NDUFAF5, OTUB2, PEX5L, POLH, RAB9B, RPAP2, TBX3, TMC5, TMEM121, TMEM127, TMEM50B

Column: NIHMS377161-supplement-12.pdf-476-PAIP2
Genes (28): AP1M1, BET1L, CCNL2, CLPTM1L, CXXC5, F11R, MRPL37, MRPS21, NDUFB9, NIBAN2, NOB1, OCIAD1, OSTC, PAIP2, PRDX5, PRELID1, SHISA5, SNX9, TIMMDC1, TMEM245, TMEM9, TRAF7, TXNDC12, UBQLN1, UBXN6, XRN2, YWHAG, ZRANB2

Column: NIHMS377161-supplement-12.pdf-477-SCYL1
Genes (26): AIF1L, C14orf119, C1orf198, CD99L2, CHID1, CMTM6, CWC15, EGLN1, EML4, FARSB, FBXW5, FUNDC2, GLS, GRB2, GUCD1, IER3IP1, LTAP1, NSUN2, PDZD11, SDHAF2, SINHCAF, SNAPIN, SSU72, TMOD3, WBP1, XPO5

Column: NIHMS377161-supplement-12.pdf-478-GLS
Genes (27): ADPRS, ANKH, ARID4B, ARPC5L, BCAR1, CCNDBP1, COQ5, EGLN2, FOXRED1, JAGN1, LONP2, MARVELD1, MED17, MFF, MRPL51, NOP58, NUDT5, PITHD1, RNF19A, SFRP2, SH3KBP1, STARD10, TMEM138, TRUB2, USP47, VIRMA, ZCCHC17

Column: NIHMS377161-supplement-12.pdf-479-MYLIP
Genes (24): AKIRIN2, BBX, CCM2, DCUN1D5, DENND11, DHX36, HDHD2, IP6K2, MRPL1, MRPS23, MYLIP, NEK6, NOA1, PIGS, PPP1R12C, PPP4R3A, PTPN23, RABL6, RHOU, TMEM14B, TRIM8, WDR33, ZC3HC1, ZDHHC4

Column: NIHMS377161-supplement-12.pdf-481-ZNF395
Genes (27): ANKRD10, AP2A1, ARV1, CGN, CLDN12, CNOT10, EDEM3, EPDR1, FBXO8, G2E3, GSKIP, HSDL1, KLHL7, MAD2L2, MED10, NDUFA12, NFKBIZ, PARP9, PRPF38A, RTL6, SCO1, SLC25A19, SNX8, SSBP4, STRBP, TATDN1, UBE2T

Column: NIHMS377161-supplement-12.pdf-482-ORMDL3
Genes (29): AMMECR1L, BKGD, CTDSPL2, ELP5, ELP6, FOXP1, GON7, LUC7L, MRPS15, MS4A6A, NAT14, NT5C3A, PBDC1, PDXP, POLK, POLR3GL, PRMT6, SEC11C, SH3BP5L, SLC25A33, SMIM3, ST6GALNAC4, TCF19, TLNRD1, TRMT10C, TSHZ1, UACA, USP38, ZNF655

Column: NIHMS377161-supplement-12.pdf-484-MFF
Genes (24): ABI3BP, ABRACL, BRI3, CISH, CYP2S1, DHX37, DNAJC30, DNAJC4, GLIS2, LATS2, MTIF3, NTMT1, NUF2, PDE7A, PLA2G12A, PLEKHA3, PSMG3, SERTAD1, SIRAL1, TRIM4, TSHZ3, ZFYVE1, ZNF581, ZNRF1

Column: NIHMS377161-supplement-12.pdf-488-TMEM79
Genes (31): ADGRV1, AMN, BCOR, BMAL2, C1QTNF6, CA10, DOK3, ESPN, FANCD2, GNB1L, HELLS, HHATL, INIP, KBTBD2, KIAA1549, LRRC4, LUC7L, MCM10, MTRES1, NDUFAF7, PARVG, PKIB, PPP2R2C, RANGRF, RNF135, SEMA6B, SWT1, TIPE2, TMEM117, ZNF577, ZNF700

Column: NIHMS377161-supplement-12.pdf-489-TMEM133
Genes (30): BCAN, C19orf33, CRYGS, FGFRL1, FHIP1B, FMN2, GARNL3, GPALPP1, HCST, HSCB, HYCC1, IFI27L2, IQCN, NBPF3, OLFM2, PCDHB5, PECR, PNMA3, POLR1H, RAD23B, RASD2, RNF112, SEMA5B, SLC25A18, SLC25A39, SSBP3, TRIM6, UQCR11, ZIC2, ZNF649

Column: NIHMS377161-supplement-12.pdf-493-LIMS3
Genes (30): APOL4, CD274, CEP95, COMMD5, ERGIC1, FAM178B, GET4, GULP1, IGSF1, ISY1, KCNMB2, LGALS12, MCHR1, MOV10, NAPSA, POPDC1, RBBP6, RBP5, RIC1, RNLS, RSF1, SCARA3, SLC46A2, SPATA9, STK40, TNFRSF18, TNFRSF19, TRIM5, TRNT1, ZCCHC10

Column: NIHMS377161-supplement-12.pdf-494-AKR1CL2
Genes (30): BCOR, C1QTNF7, CALN1, CLN8, DRC7, ENAM, EPB41L4B, EPC1, EPN3, ERN2, FBXW10, GHRL, GPR132, HDAC8, ICA1L, LARS1, OPTC, PBRM1, PINX1, PRKAG3, RNF146, SLC39A3, SPATA16, STK31, TEKT3, TEX101, TMBIM4, TP53AIP1, WWOX, ZNF670

Column: NIHMS377161-supplement-12.pdf-495-TP53AIP1
Genes (25): CDIP1, CHFR, CHST5, CISH, DHRS9, DNAL1, FBXO24, FLYWCH1, FOXP1, GBA2, GNG2, IGF2BP2, KIF2B, MED23, MS4A6A, NECAB3, NLRP12, PCDHB9, SP140L, SUCNR1, TEX35, TMPRSS13, TRNAU1AP, TRPM5, TTC29

Column: NIHMS377161-supplement-12.pdf-501-Unnamed_1
Genes (20): ADGRV1, AGPAT3, CAB39, DDX20, FAM194C, FTCD, H2AJ, INTS2, KANSL3, KGD4, KRTAP4-12, MCM8, MIEF1, MTFR1L, NIN, NPC1L1, SPTBN4, SUGT1, ZAN, ZNF33A

Column: NIHMS377161-supplement-12.pdf-503-MAP1LC3A
Genes (23): ASPN, CARD6, CDCA7, CHST9, COL25A1, COMMD5, FCRL5, HINT2, KMT5C, MCHR2, MED28, PAPOLG, PDCD1LG2, PLA2G12B, PRXL2A, RGS8, RNF7, SIAE, TM2D2, TMEM121B, TMTC1, TRPM6, TSSK6

Column: NIHMS377161-supplement-12.pdf-504-NIPSNAP3A
Genes (26): AIFM2, BRMS1L, BTRC, CFAP300, CHCHD6, CHLSN, DDI2, ETNK1, HECTD1, L2HGDH, LLPH, LZTS2, MAFG, MESP1, MIEN1, MRPL45, NUDT16L1, NUDT22, PDCD2L, PPP4R3B, PYM1, RAB11FIP4, RIOK1, RNF7, SDF4, ZFYVE21

Column: NIHMS377161-supplement-12.pdf-506-LACRT
Genes (21): ACTG1, BRK1, ERGIC1, HP1BP3, IRAG1, IRF2BP2, LHX6, MORF4L1, NFATC2, NUCKS1, P2RX2, RCC2, RNASEK, RTN3, SLC38A1, SPTBN4, SUB1, SVEP1, TIMP2, TMEM230, WASF2

Column: NIHMS377161-supplement-12.pdf-508-C2orf30
Genes (20): AK3, ANAPC16, CCNY, CFL2, DDX21, ERRFI1, FYTTD1, GPATCH4, GPBP1, MAL2, MESD, MRPL10, NSMCE1, PACS1, PIGY, SELENOH, SELENON, SYS1, TMED4, ZFP91

Column: NIHMS377161-supplement-12.pdf-509-GNA12
Genes (25): AFDN, ANKIB1, ANTXR1, C12orf57, CDC42SE2, CNOT11, DYNC2I2, ESYT2, FBH1, KIAA2013, LRRC37A2, MIB1, MIMS2, NIFK, PARP14, PPP1R15B, RAB34, SLC35B2, SMIM7, SNX12, TMEM167A, TMEM248, TNRC6A, WDR75, YY1

Column: NIHMS377161-supplement-12.pdf-510-MIB1
Genes (26): ARHGAP21, ATPAF1, BPNT2, CCAR1, CDCA5, CYB561A3, DCAF7, EMC10, FAM234A, HMGB1, IWS1, MSL1, NAV1, NHSL3, OTUD5, PAFAH1B2, PIM3, RNF185, RPL37, RPL7L1, SERINC2, SMIM15, SP1, STMP1, TMEM263, UBE2Q2

Column: NIHMS377161-supplement-12.pdf-512-RP5-1022P6_2
Genes (23): C5orf24, CD276, CDK6, DMAC1, DUSP16, FAR1, FKBP5, FOXP1, GNAQ, GPT2, MICOS10, MRPS25, NUDT21, POLR1D, PYCR2, SHKBP1, SLAIN2, SMG1, SRA1, TPRG1L, TTC17, UBTD2, ZDHHC5

Column: NIHMS377161-supplement-12.pdf-513-C5orf24
Genes (30): ACSS1, AKAP13, ANKFY1, ANO6, ATL3, CARHSP1, DCBLD2, FOXO3, GNPTG, JMJD8, KRTCAP2, LAMTOR4, MAGT1, MRPS5, MRPS6, PREX1, RALA, SARNP, SCD5, SELENOI, SH3GLB2, STING1, TIMM50, TTC7A, TTL, UBFD1, UTP4, VKORC1L1, WDR26, YAP1

Column: NIHMS377161-supplement-12.pdf-514-MYADM
Genes (25): BTBD7, CERS5, CSNK2A2, GNG2, JMJD1C, MRPS24, NUFIP2, PAPPA, PPP1R18, PREX1, PTGFRN, RPL7A, SCAMP2, SETD7, SHMT1, SLC26A2, SLC41A3, STING1, TANC2, TEAD1, TMEM250, TMPO, TTC7A, VMA22, YIPF5

Column: NIHMS377161-supplement-12.pdf-515-DUS3L
Genes (26): ASPH, C6orf89, CAMK2D, CFAP36, CMIP, G3BP1, MLLT1, MRPL30, NELFCD, NFIA, NRAS, PHF13, PRKAR2A, RAB3D, ROMO1, SCARB2, SMIM14, SPIRE1, SUDS3, SUMF2, TENT5A, TMEM101, TMEM205, TMEM219, UGCG, USP36

Column: NIHMS377161-supplement-12.pdf-517-LOC651250
Genes (26): ABI2, CDCA7L, CEP20, COPRS, CPSF3, DNAJA4, EMP2, FBXO45, GPR108, GTF3C6, KLHL12, KMT5A, LRP11, MYO1C, NUS1, PCYT1A, PDRG1, RABEP1, SIPA1L2, SLC15A4, SYVN1, TSLIG3B, ULK3, USP40, ZCCHC3, ZNFX1

Column: NIHMS377161-supplement-12.pdf-518-SNX14
Genes (29): ABI2, AGPS, BMPR2, C12orf75, CPNE2, CYTH3, FBXL3, HIPK2, HNRNPA2B1, KANSL1, KLF3, KMT5A, MGLL, MMGT1, MRRF, NAPB, NCOA5, PLEKHA2, POGLUT3, PPP1R9B, PURB, RNF31, RPS19BP1, SFXN4, SIN3A, SPRYD3, TBC1D23, TMEM181, ZNF598

Column: NIHMS377161-supplement-12.pdf-520-MRPS26
Genes (18): CBL, CCDC80, DPH3, FAM199X, KIF3B, MRPL14, MSI2, MTMR12, MTRF1L, NECTIN1, PPTC7, RAMAC, RBM18, RHOBTB3, SMAD5, STRIP1, UBE2J2, ZFYVE27

Column: NIHMS377161-supplement-12.pdf-522-STAT3
Genes (29): ACBD6, ATOSA, CC2D1B, COL27A1, ETNK1, FAAP100, FAM217B, HAUS1, IVD, KIRREL1, KNSTRN, MFSD2A, MFSD6, MRPL21, MYO5B, PHF5A, PILRB, PNKD, PNPT1, RBM27, RBMX, SLC25A29, SLC39A10, TANC1, TMX3, TRAPPC1, VCF1, ZNF317, ZNF511

Column: NIHMS377161-supplement-12.pdf-523-LOC348262
Genes (24): ABHD2, BORCS7, C1QC, CAPRIN1, CCDC50, DENND10, DNAJC19, GLE1, IGF1R, INO80, MTERF2, NCOA7, NEURL1B, PABIR2, PGM2, PYGO2, SEC62, SH3BGRL2, SRSF10, STK4, TMED8, ZDHHC20, ZNF496, ZYG11B

Column: NIHMS377161-supplement-12.pdf-524-C10orf54
Genes (26): ATP5MK, BTBD6, CCDC32, COA5, DOCK7, FAM120AOS, GATAD2B, GFM2, GID8, GLMP, HNRNPLL, KLF13, MBP, PKDCC, RABL6, RBBP4, RNF149, TMEM87B, TP53RK, TSEN15, TSPAN5, TWSG1, VMA12, VPS37A, VSIR, ZNF275

Column: NIHMS377161-supplement-12.pdf-525-DTX3L
Genes (26): ABHD17C, AGPAT3, AMOTL1, BRAT1, BRWD1, CCDC124, DCP1A, DDR2, DDX54, EHMT1, FRMD6, GATC, GPAM, GRIPAP1, MED1, MPLKIP, MRPL41, NAA38, NECTIN2, NUDCD1, PM20D2, RDH13, RLIM, SEC22C, TADA1, UBN2

Column: NIHMS377161-supplement-12.pdf-526-PATL1
Genes (28): ARID2, ATE1, C1orf122, CHMP4B, DERL1, DOCK8, DYNLL2, ETFRF1, FRMD6, GPANK1, KIF1A, LRRC58, MAGI1, MFHAS1, MTCL2, NUP35, OAF, PATL1, PCED1A, PHF6, PNISR, SAP30L, SCAF1, SLC1A2, SYTL2, TMEM18, TMEM33, VPS26B

Column: NIHMS377161-supplement-12.pdf-528-C3orf19
Genes (24): ACAD11, AGO2, CREB1, CREBZF, DPH7, FBXO25, GINM1, ITPRIP, LIFR, LSM10, MRPL50, MZT1, NRM, NRP2, PAN3, POMT2, RASA3, RWDD4, SH3RF1, SLC41A1, SLC66A3, SPATA13, TMEM129, TMEM141

Column: NIHMS377161-supplement-12.pdf-529-KLC4
Genes (27): ALG2, ALKBH2, ARHGAP27, CACHD1, CCDC43, CIPC, COA6, EEPD1, GLIPR2, GSR, HMGB3, IFFO2, KTI12, MAST4, MEF2D, ODF2, PAG1, RAB43, SAAL1, SKAP2, SLAIN1, SLC45A4, SNX29, STAT2, TP53I13, TRIQK, ZBTB4

Column: NIHMS377161-supplement-12.pdf-530-CCDC117
Genes (22): ACBD5, ATPSCKMT, BCAP29, COL12A1, CTHRC1, CTSC, DCAF13, EFHC1, GOLGA2, IFNAR1, LRWD1, MAP3K20, MYADM, NSD1, PHPT1, POLR3H, SEMA6A, SKA2, SPOPL, STK35, TMTC4, UHRF1

Column: NIHMS377161-supplement-12.pdf-531-FAM33A
Genes (18): ARL6IP6, C8orf76, CCDC167, CDK12, CEP95, FBRSL1, GEMIN5, GLCCI1, LNPK, MED29, MRPL55, PHLDB2, PLEKHH1, POMGNT2, SACK1D, SLC35F6, STK11IP, SYNPO2

Column: NIHMS377161-supplement-12.pdf-532-SORBS2
Genes (27): ANKRD50, AP1G1, B3GALT6, C6orf89, CLMN, COG6, COQ10A, COX14, ETV6, KLHDC8B, KLHL42, LRP6, LTV1, MDM4, MYSM1, NIPA1, RAB11FIP4, RAPGEF1, RBM17, RBMS2, RSPRY1, SAPCD2, THUMPD3, TSPAN33, TUBGCP6, UQCC4, ZDHHC8

Column: NIHMS377161-supplement-12.pdf-539-NAPEPLD
Genes (32): ADAMTSL4, ARHGAP31, ARRDC2, B3GNT9, BPIFB1, BRD4, CBX5, DGAT2, ERC1, FCSK, GPSM1, IRAG1, LZIC, MAP1B, MAPK8, MINDY1, MITF, NUDT3, PAXX, PPM1M, RFT1, RNF145, RPUSD1, SCAF4, SELENOM, SLC9D1, SPSB1, SSH2, TDP1, TMEM218, TOMM40L, VAV2

Column: NIHMS377161-supplement-12.pdf-540-SYT13
Genes (26): AHCTF1, ALKBH3, ATXN1L, C21orf91, CENPO, CHD7, DCP1B, DHRS13, ELL2, FNDC5, IFT80, LZIC, NEXN, PIK3C2A, PLEKHG1, PRKCE, RABL3, SACK1H, SGCB, TBCK, TIFA, TTC8, ZDHHC12, ZFP90, ZNF385A, ZNF436

Column: NIHMS377161-supplement-12.pdf-542-SLC25A37
Genes (25): ANKRD13D, CCN6, CDS1, DOT1L, ERBB3, FMNL2, GSK3B, IFT43, IL7R, INSR, ITGB8, KDM2B, LGALSL, MAFK, NDUFV3, RIC1, RTL10, SLC30A7, TMOD2, TOM1L2, TUBE1, VARS2, WDR36, ZNF398, ZSWIM6

Column: NIHMS377161-supplement-12.pdf-543-KIAA1432
Genes (26): AQP4, ASXL2, B3GALNT2, CFAP97, CLEC14A, ELAPOR1, EXOC6, FOXK2, FSAF1, JDP2, KCTD1, LRRC45, MCC, MCEE, MRPL52, MRPS22, PGS1, PPP4R3B, QSER1, SNRNP48, SUSD1, TMEM150A, TMEM45B, ZBTB33, ZNF358, ZNRF2

Column: NIHMS377161-supplement-12.pdf-544-GDAP1
Genes (29): ATP8B1, BDP1, BNIP2, CAPRIN1, CCDC34, CERT1, CLCN5, CRTC2, DNER, ELMOD3, EXOC2, FAM241B, FAM91A1, GDAP1, HAUS8, HSPB6, ITFG2, LYNX1, MED19, MRPS15, PGM5, PKN3, PRSS23, RCAN3, RUNDC1, SLC18B1, SMIM29, SVIP, ZBTB2

Column: NIHMS377161-supplement-12.pdf-547-TMC4
Genes (29): ABTB1, ADNP, AMMECR1, ASH1L, B3GALT6, CAPS, CLIP4, CTU2, ERGIC2, ERI1, ETNK1, EVI5L, FAM117B, GPALPP1, HES6, MAP3K2, MECOM, NBEA, PAQR8, PNISR, PPP1R35, RBM39, RHOB, RNF157, TBC1D20, TEAD2, TRIM41, VAT1L, YIF1B

Column: NIHMS377161-supplement-12.pdf-549-C12orf34
Genes (29): ASB7, BCAT1, BMF, C3orf38, CAMSAP3, DCAF10, HEATR5A, KCTD10, KCTD18, MFSD12, MTX3, NHSL1, NRARP, PAK1, PHC3, PHETA2, PHYKPL, PODN, PTBP1, RCCD1, RIF1, STK17B, TAGLN, THSD4, TMCC3, USP32, ZBTB47, ZCCHC7, ZMYM2

Column: NIHMS377161-supplement-12.pdf-550-HINT3
Genes (23): AGFG1, ARHGAP26, BLOC1S5, CD109, CHTF18, DIRAS1, EEIG2, IER5L, INO80D, KAT6A, KITLG, MAN2A1, NSMCE2, PSPC1, RIPK1, SBK1, SOCS7, TMPRSS2, TRIM11, USP14, ZBTB7A, ZNF462, ZSCAN29

Column: NIHMS377161-supplement-12.pdf-551-Unnamed_1
Genes (25): ARL5A, C12orf76, CASTOR1, CENPV, CWC22, DAZAP1, DCBLD1, DGKQ, DNAAF9, FHDC1, HDIP1, MTG2, NDUFV3, RBSN, SAMD9L, SENP1, SLC30A7, SNRPN, SNX21, TGFBR3, THOC2, TMEM192, TMTC3, XPR1, ZNF618

Column: NIHMS377161-supplement-12.pdf-552-SLC43A2
Genes (28): ANKRD10, ARHGAP23, CDCA2, CRTAP, CYGB, DAAM1, DAGLB, DEF6, EEF1AKMT2, EPN1, HOMER1, KLF2, MIS18BP1, MUC12, NATD1, NUDCD2, PABPC1L, PANK1, PDPN, PLD1, RAB8B, RPS6KB1, STX17, TBC1D20, USP3, USP42, WDSUB1, ZFAND2A

Column: NIHMS377161-supplement-12.pdf-554-FOXK1
Genes (28): CHURC1, CISD3, CNRIP1, CYP4V2, DPY19L4, FAM174A, FAM20C, FAM76B, IFIT2, LARP1B, LUC7L2, LYSMD2, MBOAT2, MBTPS2, METTL16, MRPS9, NBPF1, PELO, PSPC1, PWWP2A, RBM33, RNF169, SLC27A1, SLFN11, TAPT1, USP37, WDR81, ZNF251

Column: NIHMS377161-supplement-12.pdf-555-PURB
Genes (25): ABHD15, AIDA, ATP8B2, CHMP4C, EFCAB7, EMB, ENY2, FAHD1, FAM120B, FAM20A, FGD6, FIBIN, GIGYF1, MBTD1, MORN2, NFIA, PHYKPL, POLR1F, ROBO2, SAP30L, SLC25A30, STXBP5, TDRP, THAP11, ZFP1

Column: NIHMS377161-supplement-12.pdf-556-ZNF862
Genes (22): ADAMTS9, BMP2K, COPS9, CPXM2, DSC2, FST, LYPLAL1, MACROH2A1, MOB3B, MUSTN1, NR2C2AP, OGFRL1, PHACTR4, PHYHD1, SLC25A46, SPRED1, STOX2, SUMF1, TENT4B, TENT5C, TMEM165, TTC32

Column: NIHMS377161-supplement-12.pdf-557-TMEM19
Genes (30): ABL2, ASB8, ATG4D, C17orf58, CHCHD1, COMTD1, CSNK1G1, ESCO1, FAM110C, GFPT1, GRPEL2, GXYLT1, HLA-DOA, HSPA14, HVCN1, KLHL8, LCOR, LRRN1, MEGF6, NFIC, NUCKS1, RFLNB, RFX2, SFPQ, SLC35A3, UNC5B, WDR35, WDR4, XXYLT1, ZC3H7A

Column: NIHMS377161-supplement-12.pdf-563-TMEM110
Genes (28): BID, CCT4, CRTAP, DNAJC18, DTD2, EGLN2, GHDC, GSTO2, IGSF21, KIAA0930, LOXL4, MTF1, NAAA, NDUFAF5, NOM1, PLEKHG5, PRIMPOL, QSOX2, RESF1, SKA3, SNX33, SRSF1, SYTL1, TLE1, TYW3, ZBTB26, ZNF316, ZNF706

Column: NIHMS377161-supplement-12.pdf-564-WDR72
Genes (23): ADAT2, AFF3, ARHGEF26, CELF2, CENATAC, CNTN1, CORO2A, DIP2A, ELOVL7, FAM3B, FBXL17, GOPC, LNP1, PARD6G, PHF19, PRRT2, RHPN2, STAU2, SUSD3, TAF1, TMEM37, ZNF213, ZNF503

Column: NIHMS377161-supplement-12.pdf-565-RLTPR
Genes (26): CACUL1, CARMIL2, CCDC88C, CRACD, DCAF5, EBF3, EVL, FBXO10, HYCC1, KREMEN1, MAP1LC3A, MRAP2, NAA25, NDE1, NFXL1, NGEF, PDIK1L, PLEKHA8, PLRG1, POU2F1, RALGPS2, RBM39, TSPAN2, USP31, VPS53, WNK2

Column: NIHMS377161-supplement-12.pdf-568-TMC8
Genes (26): ANKRD13C, ANO9, ATCAY, BAIAP2L1, CERCAM, EARS2, EMC8, FAM171B, GLI3, HS3ST3B1, IGF2BP1, LRRFIP1, MBOAT1, METTL26, NCAM1, NISCH, OSCP1, PAG1, RBM26, RDH13, SERBP1, SLC2A4RG, TBCEL, TMEM200B, TUSC1, ZBTB46

Column: NIHMS377161-supplement-12.pdf-569-PTPRJ
Genes (23): ALPK1, ANKS1B, CRACR2B, EGR1, FAM43A, GALNT17, IL17D, LRRC28, MIDN, MSANTD4, NFIX, PLAC9, PPP1R3E, RHBDD1, SNX25, SOS1, TAPT1, TIPE1, TPM2, USF3, UTP23, VGLL3, WTIP

Column: NIHMS377161-supplement-12.pdf-570-ANKS1B
Genes (26): ACE, ACSF3, ARGLU1, C6orf136, CNKSR3, DDA1, EPHA4, ERAP2, ERP27, FOXQ1, INTS6L, LPGAT1, LURAP1L, MAU2, MCUR1, MTREX, PTEN, RDH10, SETBP1, SRGAP1, STON2, TAOK1, UNC13A, ZMYND19, ZNF48, ZNF689

Column: NIHMS377161-supplement-12.pdf-572-MLL2
Genes (24): ABHD17B, AURKAIP1, CBX4, DDR2, EEFSEC, EMC7, HGSNAT, LAMTOR3, MED26, NDEL1, NME7, NTM, OBSL1, PRXL2C, RNASEH2C, SCARF2, SFXN2, SOCS6, SP3, TMEM229B, TMEM86A, WDR20, ZC3H13, ZDHHC24

Column: NIHMS377161-supplement-12.pdf-573-OBSL1
Genes (21): BCL9L, DIS3L2, EPSTI1, EXOC8, GET4, KLHDC9, KRI1, MB21D2, METTL14, NAV1, NRDE2, PITPNC1, RAB7A, SLC44A1, STAMBPL1, TARS3, TECPR1, TMEM170A, TMEM201, WRNIP1, ZMYM6

Column: NIHMS377161-supplement-12.pdf-574-Unnamed_1
Genes (27): ANTXR1, CUEDC1, DIPK1B, EBF1, EPG5, ERMARD, FBXL16, GPX8, HSPA14, NACC1, PAQR8, PIGK, PIK3R5, RBBP6, RHEB, RIMS4, RIPOR3, RNF150, SRGAP2, STUB1, SYNPO2, TBC1D24, TET2, TFCP2L1, THAP5, TPPP, TRMT5

Column: NIHMS377161-supplement-12.pdf-577-ACER3
Genes (29): CEP85, COG1, DNAJC15, ENPP5, FAM110B, GLYATL1, ITPRIPL2, LGI4, LGR6, MED30, MROH1, MRS2, MYO1G, NDUFV1, NTN1, PARP9, SDCCAG8, SLC9A9, SMAD1, TASOR2, TBC1D25, THAP6, TLCD1, TLCD3B, TNFRSF19, UBE3D, ZBTB7C, ZFP62, ZNF605

Column: NIHMS377161-supplement-12.pdf-578-RGAG4
Genes (26): C2orf76, CDC42EP5, CHM, CPXM1, CTSD, DNAJC27, EPM2AIP1, EVA1A, FAM241A, FMNL3, GABRB3, GPR176, IDNK, IGDCC4, LARGE2, MBD5, MBD6, NAIF1, NDE1, RAB30, RP9, SHD, TMEM161B, TRNP1, UTP23, VCF2

Column: NIHMS377161-supplement-12.pdf-581-PDDC1
Genes (24): C2orf69, CIBAR1, CYB561D1, FARP1, GPRIN1, IDI2, IL17RD, METAP2, NRK, POLR1H, PPDPF, PPP2R2C, PTGR3, PWWP2B, RAB30, RILPL2, S100A16, SEPSECS, SLU7, SPACA6, TMEM50B, TOR2A, ZNF322, ZNF343

Column: NIHMS377161-supplement-12.pdf-582-MATR3
Genes (23): AASDH, ADPRH, ALKBH5, AMY2B, DDX46, E2F7, EDEM2, FBXO2, GAREM2, MRPS18C, NKAIN4, PTCD3, PTRH1, SERP2, SOX2, STK33, TCF3, TMEM44, TOMM5, TRIM8, TTPAL, UTP15, ZNF721

Column: NIHMS377161-supplement-12.pdf-583-DDIT4L
Genes (31): APBA1, BCL9L, CACNA2D4, CIMAP3, CLMP, CREM, DIPK2A, EPOP, GOLGA7B, ITPRIPL2, JAML, LAYN, LRRC75B, MICOS10, MRI1, MRPS22, MTFR2, MYLIP, NANP, NAP1L5, NOL6, NRP2, PHF14, PLA2G12A, SLC35F1, STX17, SYT12, TFB1M, TMEM179B, ZNF550, ZNF599

Column: NIHMS377161-supplement-12.pdf-584-PLXNA4
Genes (23): ABHD12, ABLIM2, CCDC66, CTXN1, DCAF16, DNAH1, ERCC1, FAAP100, GPX8, KCNK3, LRCH3, METTL26, MYH11, PAPPA, PPP2R2C, RAB37, RIPK3, SERBP1, TGFB2, UQCR10, ZNF398, ZSCAN25, ZSCAN30

Column: NIHMS377161-supplement-12.pdf-585-Unnamed_1
Genes (24): ADCY5, AP4E1, ATP5MC3, C19orf44, CREBBP, DDX60L, ESD, FOSL2, GNAS, KLHL6, PIANP, PLEKHG4, PRXL2A, RAB32, RPAIN, RSPO3, S1PR3, SAMTOR, SCAI, SEC16B, ST6GALNAC4, ZNF207, ZNF25, ZNF584

Column: NIHMS377161-supplement-12.pdf-586-Unnamed_1
Genes (21): AKAP19, ARL13B, DACT3, ERCC6L2, FAAP20, FCHO2, FREM1, H2AJ, HELZ2, ITGB1BP1, NXPH3, PRELP, PSMG4, SLC52A3, SORCS1, TICAM2, TKT, UPB1, UQCC2, ZNF354C, ZNF775

Column: NIHMS377161-supplement-12.pdf-588-C11orf82
Genes (28): BCL6B, BICDL1, CAMK2N1, CLHC1, CNIH4, DNAAF19, EMILIN3, ENAH, FKBP11, GEN1, GPRC5B, ING5, KCTD20, KIZ, KNL1, LRATD1, LRRC8C, MEIS3, MFSD8, NAA30, PCED1B, PI16, RBM43, SPIDR, TLE1, WDR27, ZFAND5, ZNF565

Column: NIHMS377161-supplement-12.pdf-589-DAB1
Genes (26): ALPK2, ALPK3, ANKRD11, ARHGAP20, CEP44, CLDN11, CNPY3, CPNE8, E2F2, HEATR1, LINS1, LYPD6B, MORN4, NDUFAF2, PWWP2A, R3HCC1L, SELENOH, SIX1, SNRPN, TBX3, TLE3, UBASH3B, UNC13D, UNK, XIAP, ZUP1

Column: NIHMS377161-supplement-12.pdf-590-IGSF11
Genes (29): AP1S2, ATAD2, ATF7IP2, CYP4V2, EFEMP1, FBXO16, GLT8D1, ISYNA1, KCNMA1, KLHL14, LHFPL4, METRN, NAALADL1, NFKBIB, OSR1, PARD3B, PDCD2, PLIN4, PRKG1, PYROXD2, RHPN1, SCUBE3, SDAD1, SFRP1, SHROOM3, STK10, TUG1, ZBED3, ZNF302

Column: NIHMS377161-supplement-12.pdf-591-FAM102A
Genes (21): AIFM2, AKAP17A, CCDC191, EPG5, FOXA3, IRX2, KCNC4, KIF9, KLF9, LCOR, LRATD1, MASTL, MSX1, NFYA, PLEKHA7, PPID, PURB, RAB3IP, RBM15, SH3RF3, ZNF319

Column: NIHMS377161-supplement-12.pdf-593-NANOS1
Genes (22): ANTXR2, CAMK2D, ENAH, GJC1, GRB2, ISYNA1, KCNJ10, L3MBTL4, MXRA8, MZT1, NRXN1, RAD1, RBAK, RBM45, RPRD1A, RTN4R, SAMD9, SLC25A37, TEDC1, TMEM63A, YTHDC1, ZNF148

Column: NIHMS377161-supplement-12.pdf-594-LIN52
Genes (20): DNAJC4, DPP10, FAM221A, HJV, MIS18A, MS4A1, MTLN, NALCN, PEAR1, PTCD3, RAB11FIP3, SACK1G, SGCB, SGCD, TIPRL, TLK2, TM9SF3, TMEM144, UBE2B, XAF1

Column: NIHMS377161-supplement-12.pdf-596-EML4
Genes (20): BICD1, CAPN12, CCDC50, CLDN23, DAPK3, DENND6B, HSD17B14, KCTD15, LTO1, NDUFA11, P4HA3, RASAL3, SLC45A3, SORCS2, THRB, ZNF37A, ZNF44, ZNF503, ZNF777, ZSWIM7

Column: NIHMS377161-supplement-12.pdf-598-OBFC1
Genes (21): ALG9, AURKAIP1, FAM110B, HDAC4, JMJD1C, LOXL2, MAZ, MTMR6, ORMDL1, POLR2J2, POPDC1, PTGR1, RBPMS2, REPIN1, RORC, SCGB3A2, SIMC1, ST3GAL2, ST6GAL2, USP16, XPNPEP3

Column: NIHMS377161-supplement-12.pdf-599-Unnamed_1
Genes (22): ABHD17B, ABTB1, ATF7, BAIAP2L2, C1orf116, CDT1, CFC1B, ENSA, EXOC3, FAM162B, LRATD2, LYRM7, NUDT7, PHLDB3, PLBD2, RGL3, SLC25A35, TATDN3, TCF4, TOB1, TSNARE1, UBE3B

Column: NIHMS377161-supplement-12.pdf-601-DACH1
Genes (24): ALG10B, BANP, COQ4, CWF19L2, DAB2IP, DNASE1, ENPP1, EPHA4, LACC1, MAP6, NHS, OAF, S100A6, SHF, SLC25A42, SLC39A8, SLC4A8, SMARCA2, TMEM204, UBE2J1, WHAMM, WLS, ZNF260, ZNF397

Column: NIHMS377161-supplement-12.pdf-602-UGT8
Genes (24): AGR2, BBIP1, CAMSAP1, CARNS1, CCDC24, CHD2, DIPK1B, MED28, MIER3, PANK2, PPP1R3E, PRDM1, RC3H1, RFFL, RSBN1L, SP6, TNRC6B, TRNAU1AP, TSLIG1, USP42, ZNF19, ZNF362, ZNF711, ZNF77

Column: NIHMS377161-supplement-12.pdf-603-LOC283788
Genes (22): ARL17B, CAPN8, CBL, CWF19L1, DSTYK, EPS8L2, IMMP1L, METTL25, NUDT17, PLEKHB1, SFT2D3, SIX5, SNX20, SOBP, SPMIP6, TENT4B, TNRC6B, TRERF1, TRIM69, WSCD2, ZFX, ZNF385B

Column: NIHMS377161-supplement-12.pdf-605-DDX46
Genes (23): ANAPC16, BBS1, CDC42SE1, CNKSR2, CNOT3, DYNLL2, FAABTP, FASTKD2, FUCA1, GPR39, HTATIP2, JAM2, JPH1, NPRL3, RIOX2, SIRT5, SLC14A1, SPMIP4, UQCC3, VANGL1, WDR33, WNT3, ZNF397

Column: NIHMS377161-supplement-12.pdf-606-SLC7A6OS
Genes (21): ABTB1, ANKH, C16orf89, C3orf38, CAMK2N1, DRC9, FAM111A, GATAD2A, HAUS2, KCTD1, LNPK, MESP1, MRPL12, PCGF5, PRTG, PWWP3B, RUFY1, SMYD4, TBCD, USP35, WNT10A

Column: NIHMS377161-supplement-12.pdf-607-SCN9A
Genes (23): ACSS3, ASCL2, B4GALNT3, CD44, COL1A2, DUSP28, FOXN3, HAUS2, HP1BP3, LDHD, LIAT1, LRRC57, NOM1, NRG3, NRP2, RNASEH2B, RNF187, SFXN4, SLC49A4, SLC51A, SLCO4A1, SP3, TUT4

Column: NIHMS377161-supplement-12.pdf-608-Unnamed_1
Genes (21): C5orf15, DAPL1, EPB41L5, EPHA7, FBLN7, FNBP4, GARIN5A, GATA6, GFAP, GNAS, IGFN1, IL17RD, JPH3, KIF12, MAGEE1, OTULIN, PARP8, PCNX1, PPP1R37, RNASEL, SALL1

Column: NIHMS377161-supplement-12.pdf-609-LOC150166
Genes (16): ANKRD28, CENPU, CRACDL, GKAP1, HPDL, ISYNA1, KBTBD7, KLHL29, NADK2, RUFY3, SPATA18, TMEM178A, TNFSF13, USP2, ZNF540, ZZZ3

Column: NIHMS377161-supplement-12.pdf-610-NKAPL
Genes (25): ADAMTS5, AHDC1, AHRR, ATG16L2, EPHA4, GOLT1A, GRTP1, GTSE1, ID4, IHH, INKA2, INO80, LIN28B, NUCKS1, PARP10, PPP1R3F, PUS10, RIMKLB, RTN4RL2, SRARP, STOX1, UBIAD1, VSIG2, ZFAND5, ZNF280B

Column: NIHMS377161-supplement-12.pdf-611-FAM26F
Genes (25): ADO, ARHGAP27, ARHGAP35, B4GALT1, BRCC3, C18orf54, CALHM6, COX5A, CYCS, FAM222B, GLIS3, HOXD10, IL17RE, KIF7, NRDC, OVOL1, PRSS23, RAB18, RBM26, RBM47, RFXAP, SAMD13, SEMA5A, SLC35E1, TWIST2

Column: NIHMS377161-supplement-12.pdf-613-NHEDC2
Genes (24): ANKDD1A, CAPN13, CHDH, CLP1, EFCAB14, FAM120C, FXR1, GPATCH2L, INKA1, IQGAP3, MS4A14, OSBPL11, PAWR, PHLDA2, PTPDC1, REC8, SDR42E1, SLC15A4, STRBP, TENT5B, U2AF2, VANGL1, WDR31, ZNF680

Column: NIHMS377161-supplement-12.pdf-615-ADAMTSL1
Genes (18): AP2A1, BBS12, BIVM, CHCHD4, CHD9, CKAP2L, CYB5R5, ERFE, FOLR2, INKA2, INTS10, IRX3, RIC8B, SCYL1, SNX16, UBA2, WDFY4, WTAP

Column: NIHMS377161-supplement-12.pdf-616-ARHGEF7
Genes (24): ARHGAP32, CSTF3, DLG5, EML6, HOXB8, LONP2, MAPK8, MAPRE3, MIS18A, MSH3, MTPAP, NRXN3, PHETA1, PREP, RIOX2, SALL4, SEZ6, SLC39A3, SPATA33, TACO1, THRB, UQCC1, VPS53, ZBTB42

Column: NIHMS377161-supplement-12.pdf-617-Unnamed_1
Genes (21): ACSL6, ATP1B3, BAG1, C2CD4B, CSNK1G3, DERL3, DNAJC9, FECH, FOXS1, GABRB3, HIRIP3, HS6ST3, N4BP2L1, NCR3LG1, SMTNL2, TCERG1, TMEM220, TOR4A, ZNF606, ZNF738, ZNF823

Column: NIHMS377161-supplement-12.pdf-618-TMEM86B
Genes (21): AFDN, ANO4, C15orf61, DACT3, DENND6B, DLL3, GLT1D1, ITPRID2, MAVS, NAF1, OR51E1, POU2F1, POU2F2, SNAP23, SPX, TBCD, TIGD5, VEPH1, ZBED8L, ZNF207, ZNF438

Column: NIHMS377161-supplement-12.pdf-619-KRIT1
Genes (20): ASAH2B, CHAF1A, CNTN3, DAZAP1, DNAI4, KLHL17, LPCAT2, NCAM1, NFIX, NUDT4B, OGT, PDPK1, PLK3, POU6F1, PROSER2, SH3TC1, TERF2, USP48, ZDHHC22, ZNF608

Column: NIHMS377161-supplement-12.pdf-620-NUCB2
Genes (22): BKGD, CEP295, ELF3, ELP6, FNDC3B, GDF15, IQSEC2, KCTD21, KDSR, MAPK1, MAPKAP1, NICOL1, NMNAT1, OBSCN, PHKA1, RMDN1, RNF34, SAMD4B, WIPF3, ZBTB45, ZDHHC22, ZNF10

Column: NIHMS377161-supplement-12.pdf-621-KLF12
Genes (21): ALS2CL, B4GALNT3, C12orf60, C5orf34, CALHM6, CCDC40, CD109, GPALPP1, GPRIN1, MRPL2, NCK1, PRRT1, RAB43, RAP1GDS1, RNPC3, RPS15A, SLC6A17, SPACDR, TPM2, UNKL, ZNF488

Column: NIHMS377161-supplement-12.pdf-622-SPSB4
Genes (24): ADGRG5, BEX5, BMPR1B, C1orf74, CHDH, CLN8, CMTM2, EVC2, EWSR1, FAM168B, FBXO3, GFRA3, KLKB1, KMT2A, LILRB1, LRRC37A3, NR2C1, OPRK1, RNF181, SEC63, SETD3, TRIM13, YJEFN3, ZFTRAF1

Column: NIHMS377161-supplement-12.pdf-623-RTDR1
Genes (24): ARHGAP23, CLCC1, CLEC18A, DISP3, DTWD1, EVA1B, GJD3, HS6ST2, JMJD1C, KHDC4, MEI1, MRPL43, NDUFAF6, NFIA, NSUN4, QSER1, SNX5, SRRM4, SYTL4, TICRR, UBR3, USP24, VANGL1, ZCCHC3

Column: NIHMS377161-supplement-12.pdf-625-USP53
Genes (23): CDC50B, CXCL2, ERCC6, ETV5, FNBP1, GART, GDNF, GUSB, HOXB13, HOXB8, MCOLN2, MLLT10, NECAP2, PAK1, PDE7B, PHF20L1, PLGLB2, PRIMA1, PSTK, SLC30A2, TPPP, UBXN10, VSTM4

Column: NIHMS377161-supplement-12.pdf-626-Unnamed_1
Genes (20): ADAMTS14, ARSD, BCAP29, C1orf115, CFAP44, DMAC2, DPY19L2, F2RL2, GRIA3, KIAA1958, MAPK8IP3, MSL1, NEK9, OSM, PDCD7, PTPN9, SGO2, SLC66A2, SPRYD7, TRIM4

Column: NIHMS377161-supplement-12.pdf-627-EXT1
Genes (21): ABHD16A, ARHGAP23, DLG1, DOCK5, HAPLN1, HCN4, HIC1, IRAG1, LRPPRC, NDFIP2, NSMF, NSUN6, RELA, SEC61A2, SUN1, THAP9, TRIM13, TRIR, TTBK1, ZNF561, ZXDC

Column: NIHMS377161-supplement-12.pdf-628-Unnamed_1
Genes (17): ARSI, CFAP206, DOCK5, GLIS3, MCTS1, MYOM3, NFASC, PLAC9, PRPF38B, PTPRB, RAB7B, ROCK1, SCUBE3, SEL1L, ST8SIA3, ST8SIA4, SVIP

Column: NIHMS377161-supplement-12.pdf-630-WASL
Genes (25): ADAMTS10, ANKRD23, CHPT1, FOXK1, GLDN, GPR161, GTF2A2, HAS2, HPS6, KNDC1, LATS2, MROH1, NDUFAF7, ORAI2, PNISR, PPP1R14B, RHEX, SCGB3A1, SEMA7A, SLC11A1, SMTNL1, TBC1D2B, THAP2, XKRX, ZER1

Column: NIHMS377161-supplement-12.pdf-631-3-Mar
Genes (13): BAG5, CASZ1, CUL5, DLD, DUSP15, ENTPD2, FNBP1, FPR3, GALNT16, NRP2, SAMM50, TMEM170A, TNS4

Column: NIHMS377161-supplement-12.pdf-634-ZMYND8
Genes (13): BLOC1S3, CFAP97, DLL3, ELK4, FGD4, IMMP1L, KNDC1, RASGEF1A, RPS6KA4, SIPA1L3, STXBP6, ZNF678, ZNF703

Column: NIHMS377161-supplement-12.pdf-635-LOC729887
Genes (18): AFDN, COL27A1, DUOXA2, EP400, FNDC5, IAH1, ICA1, KLF9, LRFN5, LRRC46, NSL1, SFXN4, SLC7A3, SYPL2, TSACC, TSPAN12, TUG1, USP28

Column: NIHMS377161-supplement-12.pdf-637-Unnamed_1
Genes (18): BBS5, CALN1, CAMK2N2, CISD3, HSF5, ITGB4, LCN12, MAPK4, MIMS1, MOSMO, NKAPD1, RTN4RL1, SGCD, SLC2A5, SORL1, SPATA18, ZBTB7A, ZDHHC8

Column: NIHMS377161-supplement-12.pdf-638-RBM6
Genes (16): CAMK2D, GCNT2, GEMIN8, NKAIN4, PRDM15, RHBDL3, SLC16A6, SNX14, SORD, TNRC6B, TOX3, TTC39C, WNT4, ZBTB38, ZFY, ZNF683

Column: NIHMS377161-supplement-12.pdf-639-ZNF280B
Genes (17): ACRBP, ADCY4, ARHGAP24, C2CD4C, CARMIL1, CST9L, FAAH2, FNTA, KRTDAP, LRATD2, MMD2, ODAD3, P3H2, RIPOR1, RPRD1B, SPATA33, ZNF148

Column: NIHMS377161-supplement-12.pdf-640-ST8SIA4
Genes (19): AKAP5, ATP11A, BAG2, CCDC42, CEP19, COL6A6, CYSLTR1, DHX30, GATA4, LIX1, LRP2, METTL26, MGA, MUS81, NXPH2, PRMT8, STAC3, TTLL3, WRNIP1

Column: NIHMS377161-supplement-12.pdf-641-SPG7
Genes (18): APBB1IP, ASPDH, BEND4, CDC14B, COX18, DHRS7C, FSD1L, GALNT10, GPRC5C, HAPLN1, HNF4A, NODAL, PCSK4, SIX1, TACR1, TDRP, ZDHHC4, ZNF233

Column: NIHMS377161-supplement-12.pdf-642-DSTN
Genes (16): AK8, ANKRD9, ATF5, CMTM5, FMN2, FREM2, GLTPD2, IGDCC3, NOL4L, NPM2, SLC23A3, SOX17, STK32C, TAF1B, TEX38, USP2
